Source: Rummagene, which extracts columns of genes from supplementary tables. Genes are given as human symbols even where the study used another organism, and not in the table's order.

Genes (7): PRDX6, SERPINB3, PRDX5, PRDX1, PRDX3, PRDX2, PRDX4
Column: BMRI2020-8359860.nxml--Gene
Caption: PRDX5, and PRDX6 showed an excellent correlation with the OS of lung cancer patients (**Table 1**)  Association analysis between PRDX mRNA expression and histology of the OS in patients with lung cancerPRDX1AdeSCCPRDX2PRDX3PRDX4PRDX5PRDX6

Paper: PMC7474358
